Paper: PMC11229044
Source: Rummagene, which extracts columns of genes from supplementary tables. Genes are given as human symbols even where the study used another organism, and not in the table's order.

Column: v319.xml-Table_2-Unnamed_0
Genes (7): C3, C9, PLAC8, C5, C2, SUPT20H, C12orf57
